Paper: PMC6735922
Gene lists read by software from the paper's tables and supplementary files (Rummagene). Names were converted to human gene symbols, whatever the organism studied; row order is not kept.

Column: gkz638.nxml--Target_gene
Caption: cancer genes whose expression could be modulated by cooperative miRNAs (Figure 5 and Table **2**)  Cooperative miRNAs targeting cancer genesMDM2ETS1YAP1MYCBCL2PAX3CCND1RARAJUNBAX
Genes (9): MYC, JUN, YAP1, BCL2, MDM2, PAX3, ETS1, RARA, CCND1
